Paper: PMC6309764
Source: Rummagene, which extracts columns of genes from supplementary tables. Genes are given as human symbols even where the study used another organism, and not in the table's order.

Column: v1.xml-Table_3-Unnamed_1
Genes (13): MMP12 MMP13 MMP14 MMP15 MMP2 MMP28 MMP3 MMP7 MMP8 MMP9 TIMP1 TIMP3 TIMP4
